Paper: PMC8238956
Gene lists read by software from the paper's tables and supplementary files (Rummagene). Names were converted to human gene symbols, whatever the organism studied; row order is not kept.

Column: 41419_2021_3573_MOESM2_ESM.xls-SNV_Information-Gene
Caption: Mutation screening indicated that wild-type U2AF**1**  Supplementary Data 1
Genes (9): ANKRD11, ASXL1, EZH2, NUMBL, PHF14, PTPRD, RBM10, ROBO1, ROBO2
